Paper: PMC8187884
Source: Rummagene, which extracts columns of genes from supplementary tables. Genes are given as human symbols even where the study used another organism, and not in the table's order.

Column: Table9.xlsx-Sheet1-Supplementary_Table_9_Univariate_Cox_regression_on_candidate_genes
Caption: Click here for additional data file
Genes (6): GPC5, OLFML2B, LRRC41, MAGOHB, DCPH1, VIRMA
